Source: Rummagene, which extracts columns of genes from supplementary tables. Genes are given as human symbols even where the study used another organism, and not in the table's order.

Genes (45): BACH2, CCR4, CCR6, CD28, DEMA1, FASLG, FBXO48, GLB1, HCFC1, HPRT1, ICOSLG, IL17F, IL18R1, IL18RAP, IL2, IL21, IL22, IL23A, IL23R, IL33R, IL6, INAVA, IRAK1, JAK2, OLIG3, PLEK, PTPN2, PUS10, REL, RHBDD3, RPLP0, SH2B3, SMAD3, STAT3, TAGAP, TEC, TMEM187, TNFAIP3, TNFSF18, TYK2, UBE2L3, VAMP3, YDJC, ZFP36L1, ZMIZ1
Column: pone.0146276.s001.docx-0-Gene
Caption: Custom TaqMan Array Cards (format 384-well microfluidic card, Applied Biosystems, Foster City, CA, USA) (**S1 Table**)  List of the studied genes with the corresponding TaqMan assays used.(DOCX)  Click here for additional data file

Paper: PMC4747499
